Source: Rummagene, which extracts columns of genes from supplementary tables. Genes are given as human symbols even where the study used another organism, and not in the table's order.

Genes (421): TRRAP, GATA3, ZNF331, TSHR, TAL2, GMPS, CBLB, ELK4, RGS7, ETV6, SRGAP3, CUX1, LCP1, TCP1, SP9, PTPN13, PAX7, GNAS, ELF3, ZMYM3, OXR1, PMS1, F5, MAX, SMC1A, CLTC, IL6, MYH11, SMAD2, BMP5, ROS1, A1CF, AK2, PSD, ECT2, VTI1A, SMAD4, NFATC2, LSM14A, DDR2, USP8, ARID2, CCND1, CD274, PRDM16, PHOX2B, EXT1, AK1, FHIT, NOTCH2, ATP1A1, PREX2, ACSL6, SFRP4, NOTCH1, DNAJB1, EN1, FAT4, MYH1, PLCG1, UBP1, H3-3B, KIAA1549, ETV1, JUN, CDK1, CNTRL, HMGA2, WAS, MUC16, PTPN6, TEC, CLIP1, P2RY8, STK11, FANCD2, APC, KCNJ5, CTNNA2, CDKN2A, DUX4, RAN, RALGDS, RPL10, NACA, ZBTB16, SMAD3, ID1, MYB, FAT3, KIT, RSPO2, KAT6B, SI, WRN, TCF12, TMPRSS2, EPAS1, CEP89, SETD2, CDH17, KMT2C, CP, EGF, ZNF429, MUC1, IKZF1, SFPQ, IRS4, SND1, TAF15, NTRK3, ESR1, TNC, ERC1, RIN2, WWP2, EPHA7, KDM6A, NUP98, CRTC1, TFEB, PAX8, DDX5, MECOM, F12, PPP2R1A, NUTM2B, RDM1, AKT3, SUZ12, ATP2B3, NUTM2A, DNMT3A, COL2A1, MLF1, RPL22, XPA, CBFB, CEP43, LIFR, HSP90AA1, FCGR2B, PDE4DIP, MSN, NRG1, POT1, LRP1B, RBM10, BRAF, PCM1, BCL7A, SLC34A2, ATR, CRTC3, PDCD1, ABI1, PBX1, FAM131B, PIK3CB, BCL11A, FLI1, PDCD1LG2, GNA11, HOXD11, NIN, ERCC5, RGPD3, TBXT, SDHC, ZNF19, RLF, TPM3, ZNF2, MDM4, PPFIBP1, WNK2, APOBEC3B, FGFR2, CLP1, MLLT6, NR4A3, HOXA11, CD2, EGFR, DCD, DDX6, MYC, TP63, SUFU, BCOR, PRPF4, PTPRB, PRPF40B, TRIM2, PDC, POU5F1, BRD3, BCL6, BCL9, SSX1, MNX1, SRC, NONO, F2, SDC4, REL, MITF, NKX2-1, LMO1, ALK, IK, GATA1, SYK, MUC4, CDC73, HOXD13, RPN1, FCRL4, ITGAV, BTK, FAH, TRIP11, KMT2D, ATIC, SPECC1, ERCC4, LZTR1, SS18L1, MAF, C6, CA1, ARC, PAFAH1B2, BCR, ZBTB1, TNFRSF17, PBRM1, CHST11, ANK1, RECQL4, TRAF7, STAG2, PPP6C, MB, AXIN1, NTRK1, KLK2, ARHGEF12, RCC2, FBL, CHEK2, TERT, CASP8, C5, PRRX1, CER1, TNN, GRIN2A, CIC, ELF4, NCOR2, TNFRSF14, SGK1, PTCH1, SEPTIN6, AFDN, LARP4B, RARA, SP1, TFRC, SP6, FSTL3, MED1, TRIM3, HIP1, CCR7, S100A7, TNF, CSF1, F7, CYP2C8, IDH1, PARG, CD209, SIRPA, ERG, DNM2, HOXA13, LMO2, DCC, TAF1, ETV5, FBLN2, ACVR1, TPM4, ARNT, RHO, EIF3E, KIF5B, NCOA1, C3, CACNA1D, FLNA, RSPO3, CALR, C2, BRCA1, HRAS, COA1, DICER1, ZNF479, SOCS1, PDGFRB, CCND3, MUTYH, GAS7, TG, SKI, DCAF12L2, FAM47C, USP6, ARHGEF1, TPR, CD28, KL, FLT3, PRCC, EIF4A2, KAT7, NBN, CR1, PPARG, RAD51B, NDRG1, DCT, LHFPL6, KRAS, BUB1, ZCCHC8, CBFA2T3, FNBP1, CDK12, AFF3, FH, TAL1, ZNF3, TBX3, AKAP9, CDH10, CDH11, DCAF12, LARP4, PRF1, PABPC1, CSF3R, EZR, CA4, FAT1, PMS2, ETNK1, LASP1, GC, ZNF384, SSX4, KDM5A, DROSHA, POLQ, STRN, KMT2A, CDK4, HSP90AB1, ISX, WT1, PTPRC, PTK6, VAV1, MPL, KTN1, NCOR1, RP1, WWTR1, DRG1, B2M, DCTN1, MB21D2, RHOH, YOD1, MAP3K1, IL21, MDM2, PDGFB, NFE2L2, NUTM1, HLA-A, CNOT3, SMARCA4, TH, PER1, FOXO4, ERBB4, SP8, H3C2, FOXR1, TENT5C, NCKIPSD, COL1A1, MN1, DAXX, ZNF521, CRLF2, ARHGAP26, FLCN, CDKN1A, IL7R, DDX10, NFE2, RUNX1, CCND2, ZNRF3, CD74
Column: 41525_2021_229_MOESM2_ESM.xlsx-Supplementary_Data_1m-Unnamed_15
Caption: Table **1**  Supplementary Data 1

Genes (656): TRIM24, BTK, CIITA, NCOA1, CALR, PMS2, PDCD1, NT5C2, GAS7, TP63, RCC2, ABL1, SDHA, SLC45A3, ELL, SRC, DCAF12, ERC1, PBRM1, EBF1, ACVR2A, HR, MSH6, MEN1, GC, MYH11, MET, SMARCE1, MAP2, MAFB, SDHC, LASP1, ABI1, CHD7, AR, BCL2L12, NTRK1, ZRSR2, C3, SDHB, ERG, BIRC6, FOXR1, CTNND1, HOOK3, FGFR4, CDK1, COL1A1, FAS, SPEN, UBP1, IDH2, ERCC2, RD3, OTC, MALT1, NBEA, BRAF, MRTFA, HIF1A, KAT6B, LHFPL6, SALL4, DGCR8, LMNA, CREB1, VAV1, QKI, HSP90AA1, CHST1, MUC16, AK3, MYD88, ARID1B, PTPN6, WDCP, DNMT3A, SRGAP3, STAT5B, LPP, CANT1, PRDM2, EBP, MTOR, TSC2, LMO2, IST1, RSF1, STAG2, GRM3, ERCC3, EED, HSP90AB1, CDH1, PARG, IL7R, EML4, ATP2B3, CBLB, CDK4, FOXO3, RIN2, ROBO2, TNN, CHD4, CCNE1, ZNF331, HOXD1, JAK2, TNFRSF14, ZNRF3, SUZ12, PC, ELF3, MUC1, STAT6, NAB2, TRIM27, SFRP4, POU5F1, CD7, STAT3, TCF3, TERT, THRAP3, EPS15, SF3B1, MYOD1, HEY1, FCRL4, SPOP, CR1, FOXO4, PTPRT, MMUT, FLNA, PPP6C, TCF7L2, DDX10, LRIG3, RAD21, DDX1, RABEP1, MLF1, MAP3K1, F3, COL3A1, PTPRB, KMT2D, AFDN, EPHA7, FAH, NCOR1, TH, PRDM1, PWWP2A, PAX3, PDE4D, RET, LRP1, MAF, MLLT10, F12, MUC4, MAP2K2, PER1, C5, FAT1, RAD51, USP6, MAP3K13, POLE, ABL2, SETBP1, AFF3, PAX5, MSN, MED1, SMARCB1, WWTR1, YWHAE, KIAA1549, IL21R, RP1, NSD1, USP8, BCL11B, CSF3R, NUTM1, RALGDS, PIK3R1, MB21D2, ZMYM3, TRIM3, DDR2, FANCA, PALB2, ETV1, FAM131B, POU2AF1, HLF, PML, FLT4, ARNT, CNOT3, EWSR1, POLG, CDKN1B, CTNNA2, ATIC, FIP1L1, NF2, LCP1, LIFR, TPR, NSD2, RGS7, PAX8, DROSHA, CCDC6, PRKCB, CREBBP, SP1, C6, TRRAP, MYO5A, CYSLTR2, SP6, CD74, ARID2, CDH11, BCLAF1, NFATC2, TAL1, PTCH1, GNAS, TNC, KCNJ5, SETD2, EZR, SMO, LARP4, PTPRC, ETV6, ETV4, SEPTIN5, CXCR4, NOTCH1, KNL1, F2, PICALM, PTPN11, EXT1, MDM2, MAML2, IRS4, RBM15, KMT2A, SF1, STAG1, AFF1, POLD1, APOBEC3B, OLIG2, GK, DCTN1, GOLGA5, XPO1, FBLN2, HOXA1, EZH2, ALDH2, NRG1, RPN1, ATRX, BCL9, CCND1, PIK3CA, FUS, NCOA2, FES, ANK1, MYH9, FGFR3, SEPTIN9, TRIM33, ZFHX3, ZNF479, TAF15, PCM1, NFKB2, WT1, FLI1, BRCA1, ASXL1, CDH17, CP, CCNB1, CBFA2T3, RECQL, WAS, ELN, NBN, IKZF1, NUTM2B, MB, CBFB, PREX2, EGF, MLLT3, FAT3, FOXP1, DICER1, TET1, CARD11, PRDM16, RNF43, CNTRL, ETNK1, SH3GL1, RHO, SIRPA, KDR, CSMD3, KIF5B, MGA, GNA11, CDC6, NCOR2, SEPTIN6, CTCF, PRPF40B, MSH2, ALK, FAM135B, F5, ACSL3, ARHGEF12, GPHN, KAT6A, PRF1, RECQL4, CLP1, CHEK2, HOXD13, THRA, SHTN1, MED12, RBM10, CSF1, AMER1, ECT2L, DDB2, PPFIBP1, TAT, ARC, AXIN2, AK2, IKBKB, TMPRSS2, FOXL2, STIL, ACSL6, TNK1, GATA2, IL2, ARID1A, C7, FIBP, KDM5A, PTK6, SLC34A2, NIN, NR4A3, ARAF, ERCC4, TBL1X, SND1, ROS1, FKBP9, TF, PAX7, ZNF521, MAP2K1, PBX1, DNAJB1, MLLT6, BCOR, GOPC, EPHA3, SDC4, C2, SPECC1, GATA1, SMAD2, DCC, SMARCA4, BMP5, NSD3, SBDS, NUP98, NUMA1, ZNF2, FH, ATR, TMEM127, CNTNAP2, OMD, BARD1, PLAG1, BRIP1, PPARG, COL2A1, PTPRK, PF4, SH2B3, LSM14A, LRP1B, APC, TRIP11, BCL2, ERCC5, EPAS1, CCNB1IP1, KLK2, FOXA1, PIK3CB, NONO, PLCG1, TPM4, GNAQ, HRAS, BUB1B, ASPSCR1, TBXT, ZNF384, BLM, HIC2, KNSTRN, MDM4, ELF4, EIF4A2, RGPD3, FGFR1, NFKBIE, PRKACA, CRTC1, NF1, HNF1A, SP8, NFE2L2, MN1, CTNND2, SS18, LARP4B, CCR7, F7, TBP, STK11, FAM47C, AKT2, CS, MYB, AKT3, EIF3E, EXT2, SRSF3, KEAP1, PTPN1, CDH10, FCGR2B, TRIM2, CYLD, LMO1, WNK2, SS18L1, ARHGAP26, POLQ, BRD3, TNFAIP3, PABPC1, BAP1, TOP1, CRTC3, KIT, FHIT, UBR5, SI, DCAF12L2, PIM1, NOTCH2, BRCA2, HOXA13, RLF, TENT5C, MPL, ATM, KDSR, CCND2, TRAF7, MLLT1, MYCL, FLT3, RAP1GDS1, PDE4DIP, APOB, NUTM2A, IK, CUX1, TNFRSF17, RANBP2, ARHGAP5, PRPF4, SGK1, CREB3L2, ZNF19, WIF1, ATP1A1, TSHR, AIP, KL, PPM1D, AKT1, FBL, KMT2C, LAT, ERBB2, SYK, ZNF3, FLCN, SMC1A, TBX3, NUP214, AMT, CDK12, KAT7, PDGFRA, KTN1, AXIN1, ARHGEF1, IL6ST, CLTC, ALB, BCR, CTNNB1, ERBB3, FANCG, GATA3, CCR4, HIP1, PDGFRB, BRD4, NCKIPSD, FUBP1, MUTYH, TGFBR2, JAK3, SFPQ, BUB1, TG, LCK, ZBTB16, LEF1, AFF4, MTA1, TFE3, BCL11A, RNF213, TFEB, CHST11, CARS1, CSF1R, TCF12, CREB3L1, RPL22, DAXX, HOXA11, SSX1, IRF4, TET2, SMAD3, CHD2, MITF, FAT4, MECOM, CDC7, MYC, A1CF, ETV5, NCOA4, JAK1, BIRC3, TFRC, CD209, DNM2, FANCD2, PMS1, GPC3, CIC, TEC, PPP2R1A, TP53, WWP2, HLA-A, FGFR2, ELK4, LZTR1, TSC1, CACNA1D, MYH1, TAF1, NFE2, ITGAV, WRN, CUL3, ZCCHC8, RUNX1, CLIP1, ZBTB1, RAF1, EGFR, AKAP9, BCL9L, GMPS, GLI1, KDM6A, SOX2, PDGFB, KDM5C, RB1, RCE1, ACKR3, CLTCL1, XPC, CRNKL1, RUNX1T1, BCL6, ASXL2, EP300, TK1, PSD, HNRNPA2B1, ITK, PTPN13, CEP89, RARA, ZEB1, GRIN2A, OXR1, BCORL1, ESR1, NTRK3, CBL, ERBB4, CAMTA1, SUFU
Column: 41525_2021_229_MOESM2_ESM.xlsx-Supplementary_Data_1m-Unnamed_18
Caption: Table **1**  Supplementary Data 1

Genes (815): B2M, ECT2, TEC, MYCN, SHTN1, LARP4, OXR1, PTK6, CR1, DNMT3A, PDE4DIP, TCEA1, CUL3, NONO, SUZ12, FOXP1, CNBD1, STAG2, PF4, TAF15, IRF4, CSF3R, PMS2, NDRG1, CREB3L2, FIP1L1, RGS7, HOXD11, TRRAP, CHCHD7, TF, KLK2, TNFAIP3, STRN, KDM6A, KAT6A, TRAF7, TCF7L2, ANK1, CS, ERCC4, AKT1, XPO1, BTK, EPHA3, CDH1, FUBP1, PSIP1, GATA1, PARG, CLTCL1, HOXD13, ZNF3, AMT, TP63, SET, CBLB, LZTR1, ZNF2, IL7, APC, ARAF, KTN1, EGF, CDK4, BCLAF1, DRG1, SS18, PPM1D, LARP4B, HEY1, MAX, NFIB, FAT4, CDH17, ELN, CD7, CD79B, BCORL1, PRDM16, BIRC3, RB1, ELL, BRD4, PIERCE2, FAT1, CNTRL, BRD3, CCND1, PRPF4, LYL1, BCOR, ARC, FANCC, HRAS, DCC, NSD2, PPP6C, DAXX, USP8, RSPO3, IK, MGA, CTNND1, ACKR3, PC, RPL10, PTPN1, FKBP9, ELF3, TFG, SDHD, SPOP, ARID1A, CP, CRLF2, TLX1, KDM5C, TET2, ATRX, C5, VTI1A, BIRC6, ZEB1, GRIN2A, PSD, RET, WWP2, DGCR8, KMT2D, ACSL3, MAP2K4, RP1, WNK2, SGK1, EP300, TFPT, HIF1A, LIF, LMO2, TNFRSF17, KIT, PDC, ARHGAP26, FHIT, ITK, PRKCB, DDX6, EIF1AX, DCAF12L2, RHOA, TMPRSS2, NT5C, GNA11, DDR2, AIP, TNK1, RMI2, PBRM1, MLH1, IL7R, MSH6, MYCL, ARHGEF1, TAL1, BRCA1, PTPN6, PDE4D, PIM1, LMNA, PER1, CCR7, RANBP2, FCGR2B, RNF4, FBXW7, APOB, SS18L1, MDM2, ASXL2, HNRNPA2B1, CXCR4, MLLT1, CHST1, BCL11A, SPEN, MAP3K1, BCL9, CA4, ELF4, IRS4, CCND3, STK11, RBM10, PTPRT, PRPF40B, HIP1, GNAQ, CD209, CDH10, NF2, LRP1B, TRIM27, FST, ZNRF3, PDGFRB, PIK3CB, DCTN1, MEN1, CCNB1IP1, EPHA7, UBR5, THRA, STAG1, FAH, FAM47C, PABPC1, ZNF384, SETBP1, RUNX1T1, PIK3R1, FLI1, H3C2, PPFIBP1, RCE1, CHST11, HLA-A, MAF, TH, NUP98, POLD1, CEP89, ZNF19, PLCG1, MDM4, ELK4, VAV1, SDHB, ETV1, F3, SMARCE1, COL2A1, NUTM2A, CREB1, CER1, F7, CALR, MN1, CYSLTR2, DCAF12, MT3, HSP90AA1, BUB1B, ABI1, NF1, TBP, PIK3CA, EED, AMER1, ETV6, SBDS, MYC, CTNNB1, RNF43, STAT5B, CNOT3, MAP2K2, NTRK1, KDSR, TNFRSF14, RAD51, KMT2C, RNF2, XPA, CDKN2C, RABEP1, BRAF, XPC, JAK3, KDR, GPHN, ERCC5, BARD1, NTHL1, NCOR2, POU5F1, C7, CDX2, NPM1, NKX2-1, ACSL6, BCL3, KLF6, HLF, WAS, F12, LCP1, OMD, CEP43, SUFU, HOXD1, BCL2, HERPUD1, PTPRC, MRTFA, PAX7, MYOD1, TAL2, RHO, EBF1, MYH9, FAM135B, ROS1, CACNA1D, PLAG1, PAX8, AR, HOXA11, EIF1, ATP2B3, CNTNAP2, ZCCHC8, SFPQ, BAP1, FANCE, TCF7, CDK6, UBP1, PTCH1, ID2, CDKN1B, KNSTRN, CRTC1, TCF3, TFE3, FBL, LASP1, ATIC, IDH1, POLE, SLC34A2, TPR, C3, MLLT11, HOXA1, DDX3X, NOTCH1, SMARCD1, MTOR, CD74, CCNB1, ARNT, RUNX1, TFRC, TPM4, ETNK1, BTG1, ERBB4, ECT2L, GRM3, CSMD3, TAF1, FIBP, CD79A, MLLT3, TET1, PPARG, IL21, ZNF521, TGFBR2, MYH11, CD28, PRDM1, FAM131B, SRSF3, DNM2, AFDN, CBLC, H3-3A, CCNE1, FOXO3, FBXO11, TK1, GPC3, ERG, RLF, GOLGA5, MALT1, KIF5B, JAZF1, SH3GL1, IDH2, BCL11B, ZBTB16, PRCC, MSN, NFKB2, STAT3, ZNF331, BCL9L, NSD1, CLIP1, NFATC2, ETV5, NOTCH2, TBL1X, SDHA, RAP1GDS1, DDX1, COX6C, CDC6, BCL6, TNN, SOX2, EXT2, MECOM, LSM14A, FANCA, PALB2, NCOA2, RECQL, LAT, AXIN2, SF3B1, GMPS, FES, ACVR2A, GATA3, CBL, NFKBIE, RAF1, F2, FGFR2, NIN, AXIN1, JAK1, SMC1A, FAS, FLNA, FLT4, CD2, IL21R, CSF1R, POLG, P2RY8, ATM, CBFB, CDKN2A, LIFR, PTPRK, TNC, SYK, TP53, FBLN2, BCL7A, RHOH, F5, SP1, DCD, LRP1, NFE2L2, CSF1, FGFR4, FOXO1, DEK, POU2AF1, QKI, TCL1A, FH, GAS7, RCC2, TRIM2, CRTC3, MNX1, SP8, ARHGEF12, CTNNA2, ATR, MYO5A, ABL1, NSD3, THRAP3, FOXR1, HOXA9, ZNF429, IST1, ACVR1, TRIP11, NFE2, VHL, CD274, EIF4A2, CHIC2, RARA, AFF3, HMGA1, PTPN13, CREB3, KIAA1549, RDM1, PRF1, ERC1, ETV4, EGFR, EBP, SP6, MTA1, BCR, NACA, CREB3L1, ARHGAP5, UTY, CDC73, NCOR1, CREBBP, TCP1, CLP1, FGFR1, DNAJB1, TCF12, C6, SLC45A3, FOXO4, NRAS, USP6, EN1, KAT7, KL, KRAS, AKT2, MUC16, NBEA, MUC1, BCL2L1, TRIM33, PTEN, SMARCB1, SSX1, PCBP1, PRDM2, YWHAE, MAL, IL2, OLIG2, MAFB, AFF4, PHOX2B, WRN, MITF, ZBTB1, MLF1, RGPD3, RIN2, WT1, STIL, BRCA2, SKI, HNF1A, PICALM, MB, HSP90AB1, TPM3, RALGDS, FCRL4, POLQ, RAD51B, SH2B3, MPL, DROSHA, TOP1, YOD1, ERCC3, U2AF1, SMAD4, AK1, FANCD2, COA1, PRKAR1A, WIF1, RAD21, FANCG, MUC4, CHEK2, TG, DICER1, COL1A1, MAPK1, SIRPA, TERT, PAX3, ZRSR2, KNL1, MB21D2, CDK12, RSF1, FOXL2, FOXA1, CYLD, TSC2, WDCP, SFRP4, ERBB3, LEF1, FAT3, ID1, BMP5, SOCS1, JAK2, PTPRB, APOBEC3B, ZFHX3, TRIM24, NCKIPSD, MAML2, AKAP9, RAC1, EXT1, KCNJ5, ATF1, AKT3, PDCD1, RECQL4, MET, GC, CUX1, RNF213, NBN, OTC, FSTL3, SMO, ALB, BCL2L12, PML, ATP1A1, CARS1, CHD2, WWTR1, KDM5A, FGFR3, CA2, TRIM3, EPS15, PWWP2A, A1CF, SRC, TENT5C, CDC7, ARID2, NRG1, HR, CLTC, TSHR, EPAS1, CHD4, HOOK3, CTCF, KEAP1, AK2, BCL10, ALDH2, ABL2, PRKACA, MYB, PHF6, IL6ST, BLM, NT5C2, RAN, LCK, NUTM2B, NCOA1, PMS1, GOPC, FEN1, STAT6, PDCD1LG2, HMGA2, PAFAH1B2, RPL5, ISX, KLF4, DDX10, SF1, SI, PDGFB, MAP2K1, ITGAV, FUS, CASP8, JUN, TBXT, H3-3B, GK, S100A7, SETD2, EWSR1, C2, CAMTA1, CBFA2T3, ROBO2, COL3A1, FLT3, IKZF1, AFF1, ALK, MYH1, BRIP1, PCM1, FANCF, MT2A, LSM1, KAT6B, ESR1, TNF, CDKN1A, HIC2, MSI2, IL6, SDHAF2, TBL1XR1, RPN1, SMARCA4, CNBP, LMO1, HOXA13, RSPO2, CIC, LRIG3, EZH2, TFEB, SRGAP3, IKBKB, TLX3, NUTM1, PTPN11, AK3, PDGFRA, LHFPL6, CCNC, BMPR1A, DCT, MYD88, KMT2A, MED1, PREX2, NR4A3, TBX3, PPP2R1A, EIF3E, CHD7, CA1, SALL4, DDB2, GNAS, MUTYH, NUMA1, PRRX1, CARD11, CRNKL1, CD27, RPL22, CCND2, POT1, CDK1, TSC1, NCOA4, MMUT, CYP2C8, ERBB2, TMEM127, NUP214, TAT, DDX5, REL, MSH2, ASPSCR1, GLI1, PBX1, SPECC1, HOXC13, CANT1, ZNF479, CTNND2, GATA2, ERCC2, SDHC, MAP3K13, ZMYM3, CIITA, SMAD2, MED12, RBM15, MLLT6, EZR, NTRK3, FLCN, ARID1B, PAX5, EML4, SDC4, SND1, SMAD3, LPP, MLLT10, HOXC11, CDH11, HMGN2, BUB1, FNBP1, CCDC6, NAB2, ASXL1, DUX4, MAP2, MTCP1
Column: 41525_2021_229_MOESM2_ESM.xlsx-Supplementary_Data_1n-Unnamed_3
Caption: Table **1**  Supplementary Data 1

Genes (788): PALB2, CREB3, FAM131B, CDH1, CDC7, EBP, FBXO11, TFRC, SI, MITF, KTN1, CTNNA2, IRS4, PICALM, CD2, ETV4, MDM2, SP9, PML, PDCD1, KIT, MUC4, ASPSCR1, JAZF1, CNTNAP2, CNTRL, FOXO1, FCGR2B, CSF1, HOXA9, CTNNB1, MYCN, HNRNPA2B1, SMAD2, COL2A1, LHFPL6, CRLF2, A1CF, POU5F1, PC, CA4, NT5C2, PTPRB, EPHA7, CRNKL1, IKZF1, TBP, FOXA1, TRIM3, PRKAR1A, FLT4, RSPO2, GOLGA5, CA2, CREB1, BCORL1, PRDM2, CER1, ZBTB16, GLI1, TFG, H3-3A, CLIP1, FBLN2, LAT, NR4A3, FCRL4, PTPRT, PTPN11, FANCC, LRP1B, DICER1, STAG2, ZRSR2, AK3, SMC1A, STIL, TRIM2, PRCC, AFF4, KLK2, PAX7, BCOR, RAP1GDS1, HOXA1, CLTC, PCM1, H4C9, MLLT10, F12, KAT6B, ZNF429, MDM4, CDH10, ZNF384, STRN, NBN, ZEB1, AMER1, EPS15, PDE4D, SP8, MLH1, RCC2, H3-3B, CTNND2, TF, IL7, CEP89, FBL, CEP43, SEPTIN9, RARA, BCL2, LRP1, BCL3, POLE, ZFHX3, CCND3, FSTL3, S100A7, TRIM24, TRAF7, ID3, ROS1, ASXL1, AK2, AKT2, ABI1, SEPTIN5, BCLAF1, WIF1, TNC, ASXL2, NFKB2, LCP1, PCBP1, TNN, KRAS, HOXC13, MUC1, SKI, RB1, CUX1, TPR, NT5C, RPN1, SRC, ACSL3, PPP6C, SRGAP3, BCL2L12, ERG, P2RY8, CDK12, EPHA3, ARNT, IL6ST, FOXP1, LMNA, FANCF, CHST11, TFPT, APC, NCOA4, GOPC, RP1, ABL1, IL7R, F7, CA1, ZNF479, MB, BLM, CLP1, MECOM, KCNJ5, ATP1A1, IRF4, MALT1, MMUT, EPAS1, RCE1, CASP8, HRAS, FIP1L1, EZH2, RUNX1, PMS2, DCT, LIFR, MAL, KDM5C, MSH6, SMARCA4, NIN, NSD2, NFE2, NONO, TCP1, PDGFRA, MTOR, B2M, CUL3, MAP2K1, DNM2, SETD2, BRD4, SMAD4, TNK1, RECQL, HOXA13, USP8, ITGAV, DNMT3A, CDKN1B, PTPN6, FAH, TNFRSF14, PHOX2B, BRAF, ZCCHC8, FAT1, SF1, PTCH1, C3, WWP2, MYH1, PDCD1LG2, SF3B1, SHTN1, ALDH2, CCNC, TCL1A, PSIP1, KAT7, SSX1, SUZ12, DGCR8, VAV1, CIITA, TFE3, LSM14A, SND1, CCNE1, DDB2, KDSR, AIP, FOXL2, BCL10, BMPR1A, PDC, ERCC4, ZNF3, PDE4DIP, ATM, CDKN2A, TRRAP, SGK1, OTC, STAT6, PRPF4, PIK3CA, RAD51, TMEM127, TSHR, EIF3E, AKT1, UTY, MRTFA, BRD3, NCOA1, BCR, CHD2, TBL1X, SPECC1, MYOD1, CS, NTRK3, EIF4A2, CCDC6, AMT, H3C2, AKT3, ETV1, SP6, TSC2, LEF1, NAB2, PRPF40B, CD74, THRAP3, FGFR1, PPM1D, NOTCH2, BARD1, HMGA2, RUNX1T1, JUN, LASP1, F5, PTPN1, ARHGAP5, ANK1, AFF1, ERBB4, DDX10, MYH9, SRSF3, KDR, DAXX, PAFAH1B2, AKAP9, ATP2B3, LARP4B, GATA3, FLNA, MED12, FLI1, RPL10, CDC6, CCNB1IP1, ETNK1, VHL, CREB3L1, CBFA2T3, NSD1, HERPUD1, AFDN, NUTM2A, TAL2, MUTYH, GK, BAP1, CCR4, PDGFB, RNF213, CBLB, SDC4, STAT5B, NBEA, BCL9L, CTNND1, FUBP1, TET1, HOXC11, RNF2, PABPC1, IST1, APOB, GATA2, HNF1A, MED1, NFE2L2, CRTC1, WWTR1, TH, FAM47C, MYD88, ETV6, EZR, ELF4, ZNF19, XPO1, FES, SMARCE1, RAD51B, DCTN1, CAMTA1, ARHGEF1, PTPRC, CRTC3, MPL, ATIC, JAK1, NFKBIE, NDRG1, ERBB3, NCOR2, GPC3, BRIP1, ERCC5, RECQL4, NF1, ALB, TCF3, ROBO2, FGFR3, ARAF, RNF43, TK1, CD28, SDHA, OXR1, ELL, HEY1, MGA, BRCA1, RHOA, EP300, COA4, IDH2, TLX3, NFATC2, RDM1, CCND1, MAF, GPHN, CACNA1D, SEPTIN6, KNSTRN, POT1, LARP4, ETV5, PLAG1, GC, SET, KLF6, POLG, EWSR1, IDH1, CBL, RHO, NRG1, SALL4, GMPS, MTA1, FAT4, TBX3, STK11, FOXO3, HOOK3, KIF5B, PPFIBP1, ZNRF3, FNBP1, KLF4, CHD4, TFEB, C5, CSF3R, CCNB1, NF2, MAPK1, PMS1, EBF1, NCKIPSD, ATF1, EGF, CARD11, BCL9, C7, FGFR4, PER1, CDK1, UBR5, STAT3, ZBTB1, TGFBR2, FUS, RSPO3, NUP214, CDKN1A, FGFR2, HIF1A, SS18L1, YOD1, RABEP1, KMT2D, SP1, DDX3X, OLIG2, PAX8, TENT5C, MLF1, CBFB, FH, CNBD1, HSP90AB1, KIAA1549, ACVR2A, RANBP2, SPOP, ZNF331, FST, CREBBP, CHD7, PRRX1, MSN, MAFB, HOXD1, KEAP1, SMO, TET2, CHST1, KAT6A, TPM4, WT1, ABL2, PDGFRB, HR, EXT1, TLX1, TAL1, AXIN2, TEC, TG, PREX2, CIC, KDM5A, SFRP4, TRIM27, MYCL, IK, SDHB, NTRK1, CYSLTR2, IL2, LZTR1, MUC16, MYB, BUB1, ERCC3, FIBP, RHOH, HOXD13, TOP1, TRIM33, CREB3L2, PLCG1, CSF1R, MYH11, SYK, DCAF12, ZNF2, WNK2, JAK3, ALK, GAS7, CP, DDX6, DDX5, PARG, EXT2, SS18, TP53, TSC1, MN1, RSF1, PBRM1, PTEN, ELN, HIC2, ID2, PBX1, BCL2L1, BTK, PAX5, ACKR3, BCL11B, APOBEC3B, THRA, PTPN13, FANCD2, YWHAE, ATRX, MLLT3, LPP, RPL22, CYLD, ECT2L, GRIN2A, PSD, SPEN, TRIP11, DDR2, MET, TMPRSS2, RIN2, CEBPA, F3, CCND2, TNF, RALGDS, KL, CD79A, RLF, COA1, KMT2A, NUTM2B, EGFR, CTCF, OMD, RPL5, CSMD3, POLQ, MAML2, ESR1, PTPRK, JAK2, FOXR1, RGS7, HSP90AA1, MAP2K2, GRM3, FANCE, BMP5, PIK3R1, AK1, CD274, GNAQ, AFF3, CR1, MAP3K1, DEK, AXIN1, FOXO4, CD27, TAF1, CDK4, GNA11, PTK6, SH2B3, TCF12, CDH17, POLD1, TCF7, WDCP, HOXA11, BCL11A, IKBKB, DDX1, GNAS, MYC, PRKCB, CANT1, PIM1, ATR, PHF6, CBLC, STAG1, CSF3, FAS, MSH2, CDC73, FBXW7, BRCA2, ARID1B, ZNF521, PWWP2A, MAP2, TAF15, ELF3, ARID2, RET, NUTM1, TNFAIP3, NCOR1, HOXD11, TCF7L2, HLF, SMAD3, F2, KMT2C, NKX2-1, CLTCL1, ACSL6, CCR7, DROSHA, WAS, ID1, FLCN, TP63, SLC45A3, CHEK2, DCC, RBM15, RGPD3, SMARCB1, ARHGEF12, NFIB, SOX2, DNAJB1, ERCC2, LRIG3, NOTCH1, ACVR1, ERC1, DRG1, PRDM16, SDHAF2, LMO2, DCAF12L2, COL1A1, MYO5A, EML4, ARHGAP26, PPP2R1A, XPC, USP6, SDHC, CYP2C8, MEN1, RD3, C2, HLA-A, TBL1XR1, PPARG, FKBP9, BUB1B, QKI, ELK4, POU2AF1, CDX2, TAT, MAX, GATA1, MAP2K4, CALR, CD7, COL3A1, CDH11, PAX3, NPM1, SLC34A2, SIRPA, SMARCD1, C6, NSD3, TERT, CARS1, PIK3CB, ERBB2, PRDM1, AR, MNX1, CNOT3, FLT3, EN1, ZMYM3, ITK, MB21D2, MLLT1, ISX, RAD21, FAT3, SDHD, NTHL1, WRN, RAC1, SUFU, CD79B, UBP1, FAM135B, HIP1, MLLT6, MAP3K13, BCL6, NRAS, SFPQ, FANCA, XPA, EED, TBXT, IL21, FEN1, PRF1, NUP98, LCK, CHIC2, SH3GL1, NUMA1, IL21R, PRKACA, MSI2, BIRC6, RAF1, KDM6A, ARID1A, ARC, REL, BIRC3, SETBP1, KNL1, NCOA2, FANCG, ECT2, RBM10
Column: 41525_2021_229_MOESM2_ESM.xlsx-Supplementary_Data_1n-Unnamed_6
Caption: Table **1**  Supplementary Data 1

Genes (792): SF3B1, GOLGA5, HOXD13, DDX6, PTPN6, IDH2, MAML2, SDC4, MYH1, KMT2A, NUMA1, ID1, TFRC, CR1, SETD2, SMARCE1, CREB3L2, ERBB2, PBX1, BCOR, DCD, FST, MUC4, PRCC, CDK1, CA1, FANCG, CDK6, EED, HIC2, CUX1, PIK3CB, SPECC1, CIITA, NUP98, TET2, BLM, RB1, DDIT3, VHL, PBRM1, JAZF1, IKBKB, RP1, EXT2, CBFA2T3, CDKN2A, DCC, HSP90AB1, NBEA, ATF1, ERBB3, BRIP1, ACVR2A, HNF1A, WDCP, LASP1, GAS7, GRM3, IL21, CARS1, F12, QKI, CXCR4, HRAS, THRA, HIP1, F2, CDX2, ZBTB16, CYP2C8, SIRPA, HMGA1, CCND3, FBXO11, BRD4, CARD11, ABL1, MAX, FEV, NFKB2, C7, SPOP, LRIG3, CDH17, TH, MDM2, CCNC, GNA11, CDC73, KDM5A, NFIB, CDC7, CSF3R, POT1, EZR, AFDN, PTK6, ALB, KLF4, ABL2, NDRG1, AKT3, ATRX, CNTRL, RNF2, MMUT, LRP1, TK1, CACNA1D, STRN, ZMYM3, ZFHX3, SMAD2, PABPC1, CLP1, ANK1, IK, FGFR3, DROSHA, RBM15, SDHA, BCL3, PTPRB, POLQ, FIBP, NCOA2, PDCD1LG2, IL21R, PTPRK, RCC2, COA1, SET, SMARCD1, CBLB, HNRNPA2B1, RECQL4, SLC34A2, RNF43, NUP214, AR, SND1, ALDH2, KNSTRN, KLK2, A1CF, FAT4, SH2B3, BCL11B, PTEN, CTNNA2, FOXA1, TRIM2, EIF1AX, IDH1, TCF3, TAF1, MED12, RAD21, MAP2K1, UBP1, GATA3, WNK2, TMEM127, ELL, NRAS, ARHGEF12, CBFB, CANT1, PIK3R1, ITK, CS, YWHAE, BUB1, MITF, FAH, PMS1, SBDS, PHF6, TAT, ROS1, ERC1, SMAD3, ACKR3, KIAA1549, MAL, PAX7, TCEA1, IL6, PTPRT, SRC, SLC45A3, CDH11, RSPO3, CCNE1, CLIP1, PAX8, DDX5, CTNND1, NPM1, CHCHD7, LPP, STAT6, BRCA2, IL7, CCNB1, TPM3, MSI2, PMS2, C3, ARAF, MRTFA, GLI1, CA4, NUTM2A, TET1, FLCN, CDKN2C, SH3GL1, PF4, RET, LCP1, SP6, ZNF19, SI, CALR, LSM14A, ETNK1, BCL9L, GPC3, FAS, LYL1, ATIC, FANCE, PRRX1, FBXW7, FGFR4, CRLF2, CD7, COL1A1, HOXA13, SDHD, APOBEC3B, LMO2, ZNF331, CSF1, MAP2K4, BCL6, PDE4DIP, DEK, CLTC, AKT1, GATA1, NUTM2B, DDB2, SEPTIN6, KIF5B, PML, DNMT3A, FES, FAT1, ERCC4, BIRC6, PDGFB, TSC2, MLLT6, XPO1, SFPQ, MYOD1, SS18L1, LAT, RD3, NTHL1, ELF4, LIFR, CTNNB1, MSH6, ATP1A1, SSX1, ERCC5, DNM2, BRCA1, PDCD1, FSTL3, FOXR1, EIF1, RARA, RCE1, UBR5, BCL10, NCOA1, FANCA, WWTR1, SMARCA4, HOXA11, PRDM16, EPS15, TNFAIP3, BCL2L12, CHD7, WRN, CP, ID2, PLAG1, LRP1B, TNK1, RSPO2, KMT2D, HLF, HEY1, BCL7A, PDE4D, PHOX2B, NCOA4, FAM135B, TGFBR2, RAN, UTY, NTRK1, CLTCL1, NSD3, PSD, ERCC3, SUZ12, PTCH1, CDH1, EBF1, FLT4, MUC16, MEN1, IL6ST, MED1, F7, GMPS, GOPC, MB21D2, DRG1, EPHA3, BIRC3, PALB2, PTPRC, KNL1, DNAJB1, HMGA2, FOXO3, OTC, KIT, GC, SMO, NOTCH1, FIP1L1, LARP4B, TFG, FUBP1, SS18, CTNND2, GK, CD79B, TBL1X, TSHR, HR, MSN, FCGR2B, PRDM2, MTOR, PDGFRA, PIM1, FCRL4, FLI1, STIL, ARID2, ITGAV, CDKN1A, GPHN, CREB3L1, ASXL2, XPC, PRF1, EIF3E, SALL4, IRF4, ACSL6, MALT1, ASXL1, STAT5B, SP8, MYH9, NF1, RAP1GDS1, PER1, ZNF3, EPAS1, NRG1, RNF4, LEF1, XPA, DCTN1, MTCP1, CD27, DCT, MLF1, TBX3, NT5C, BRAF, MYC, RAD51B, KAT6B, NT5C2, MECOM, ZNF384, ZCCHC8, POLE, RECQL, BARD1, AK3, APC, PWWP2A, EBP, P2RY8, CDH10, RAD51, U2AF1, CTCF, BRD3, MAP2K2, CCND1, TNF, KRAS, KMT2C, TP63, AFF1, FANCD2, ARID1A, ATP2B3, ZNF429, HIF1A, TF, SGK1, KDR, NACA, ERG, TNFRSF17, CNBP, AXIN1, CSF1R, NUTM1, VAV1, DCAF12, FNBP1, TNFRSF14, CBL, KDSR, CCND2, PC, NCOR2, SYK, DDX3X, EIF4A2, GNAQ, RLF, ARHGEF1, NCOR1, RIN2, TMPRSS2, AK2, DDX10, TRIM3, ZNF2, FGFR2, MUTYH, MLLT11, CHIC2, AXIN2, GNAS, SRSF3, MT3, TCP1, CDK12, RAF1, NFKBIE, EGFR, MNX1, ELF3, LMNA, ACVR1, STAG1, HSP90AA1, TBL1XR1, POLG, AIP, CD209, MPL, ETV6, TCF12, CREB1, TCL1A, JAK1, DDX1, PTPN1, LCK, PPP2R1A, ARNT, SP1, TLX1, KDM5C, MDM4, IL2, USP8, NTRK3, MSH2, TBP, FH, FGFR1, TRIM24, CHST11, BCLAF1, RUNX1T1, CNOT3, PSIP1, TAL1, FANCC, IL7R, AKT2, FBL, F3, BCL11A, TFEB, IST1, FHIT, BMPR1A, RABEP1, AMER1, C5, HOOK3, RALGDS, PRPF4, ATR, PLCG1, CREBBP, KTN1, MYB, TPM4, FLT3, RHO, STAT3, CER1, COL3A1, RSF1, KAT6A, HOXD11, PAX3, RNF213, LZTR1, ZNRF3, EGF, AK1, CHD4, AMT, TSC1, PARG, WAS, POLD1, HLA-A, PPM1D, SDHB, FBLN2, FOXO4, SDHAF2, PAFAH1B2, SPEN, TNN, RPN1, HOXA9, TRAF7, EP300, ACSL3, REL, SRGAP3, CA2, TEC, CRNKL1, EPHA7, DDR2, PRKAR1A, SFRP4, ISX, TPR, BTK, WT1, RUNX1, FKBP9, RPL10, CCR7, SMAD4, CNBD1, TRIM33, RDM1, CEP43, DICER1, WWP2, SHTN1, DUX4, BCORL1, BCL2, H3-3A, F5, AFF3, STAG2, TP53, PPFIBP1, ELK4, CUL3, AKAP9, S100A7, AFF4, WIF1, ZRSR2, ERCC2, CSMD3, CREB3, PAX5, PRKCB, SUFU, TBXT, RHOA, TFPT, NR4A3, CDC6, GRIN2A, NSD2, PRKACA, ALK, PRPF40B, RGS7, PTPN13, TG, MT2A, OXR1, IKZF1, C6, ZNF479, FAT3, RPL22, CCDC6, PDGFRB, TCF7, MAP3K13, MGA, EML4, CD28, KCNJ5, DGCR8, SDHC, CEP89, MN1, LSM1, MAP3K1, EZH2, HOXA1, MAPK1, ECT2, ATM, TOP1, LIF, KAT7, HERPUD1, KDM6A, COX6C, CHEK2, FAM131B, CD2, ZNF521, CRTC1, ABI1, MYO5A, ROBO2, FUS, CD79A, PDC, DAXX, ARHGAP26, SF1, VTI1A, CASP8, CBLC, ECT2L, ASPSCR1, EXT1, SMC1A, MLLT1, TFE3, MYCL, NONO, TNC, MUC1, RBM10, MAP2, ELN, HMGN2, SMARCB1, EWSR1, THRAP3, CNTNAP2, TAF15, ARHGAP5, TENT5C, PICALM, CRTC3, NAB2, TRIP11, ETV4, GATA2, NOTCH2, KL, JAK2, RAC1, MLH1, MYH11, CIC, ARID1B, BUB1B, MLLT3, LHFPL6, RMI2, FLNA, MLLT10, NFE2L2, COL2A1, SEPTIN5, CD74, SKI, CCNB1IP1, BCR, MET, CYLD, CDKN1B, CDK4, NF2, FOXO1, NBN, RPL5, MTA1, PTPN11, APOB, PIK3CA, B2M, POU5F1, ERBB4, POU2AF1, STK11, TRRAP, CD274, BAP1, NSD1, ZBTB1, PPARG, BMP5, CHST1, SETBP1, USP6, CHD2, MYD88, TRIM27, PREX2, ESR1, RGPD3, LARP4, H3-3B, ZEB1, CSF3, LMO1, PPP6C, KEAP1, ETV5, PCM1, BCL2L1, SEPTIN9, NIN, NCKIPSD, PIERCE2, CAMTA1, BCL9, ETV1, MB, NFATC2, KLF6, RANBP2, TCF7L2, TERT, JAK3, FOXP1, PRDM1
Column: 41525_2021_229_MOESM2_ESM.xlsx-Supplementary_Data_1n-Unnamed_9
Caption: Table **1**  Supplementary Data 1

Genes (669): CDKN1A, PTPN1, PTPN6, CSF1, RUNX1T1, ITGAV, BCL9, KAT7, PRKCB, SS18L1, DNM2, WT1, ARC, CUX1, ZFHX3, TG, SBDS, TMEM127, KDR, F2, ZNF429, BRD4, STRN, PAX3, HRAS, CREB3L2, HOXD1, FUS, FBXW7, COL3A1, CARS1, TEC, CDK6, KTN1, NONO, BCOR, CSMD3, DDX6, ECT2, BTK, BARD1, TBX3, HOXA11, PRCC, ATP2B3, MAX, RPN1, FIP1L1, DDR2, SMARCB1, ERCC2, CDH17, TCF12, ERCC3, KIF5B, MAP3K1, ZNF479, CTNNB1, TRRAP, SDHD, RBM10, MSH6, RPL5, ARID1B, C6, TF, LASP1, DICER1, FBL, CDKN2A, VTI1A, CYSLTR2, ACSL6, PAX5, DROSHA, CANT1, KAT6B, MYO5A, CDH1, NFKB2, JUN, TMPRSS2, SUFU, PMS2, CD2, CBFA2T3, NUMA1, CCNE1, CXCR4, F5, MLLT6, BRCA2, BCL11A, TFPT, ITK, RCE1, RNF213, SLC45A3, SP1, AXIN1, CD79B, MYOD1, TRIM27, GAS7, CP, HIP1, PPFIBP1, CLTC, SPEN, PDGFB, HIF1A, WAS, STAT6, ABI1, FANCD2, ACVR2A, MET, TCF7L2, SMO, PRDM1, ALK, RAD21, LSM1, XPO1, RGPD3, SSX1, RSPO3, TNC, HOXA9, USP6, CDK1, RPL10, PRKAR1A, ELF3, SMC1A, BTG1, STAT5B, RGS7, OMD, GK, LHFPL6, TSHR, SI, BUB1, ARHGAP5, FOXO4, AR, MT3, TP53, LIF, ROBO2, RARA, FGFR1, DCAF12L2, CAMTA1, TRIM33, STAG1, CDC73, NSD1, DCC, ERC1, ALB, EPHA3, NBN, CSF3R, TSC2, EIF1AX, MNX1, PTPRK, ASXL2, SDC4, EML4, MALT1, SYK, ARHGAP26, KAT6A, CUL3, BCLAF1, DNMT3A, ZNF521, PC, FBLN2, BRD3, FANCE, CHD4, FCGR2B, GRM3, ACSL3, ERBB2, BIRC6, TCL1A, LRP1B, ABL1, CEP43, EBF1, SDHC, MAP2K1, ID3, XPC, CBLB, HOXD11, CSF1R, FEN1, BCL7A, CD27, KIAA1549, GATA2, PTPRC, ETNK1, NT5C, AKT3, PIK3CA, ID2, CDKN2C, ROS1, COA4, CCND2, BCL11B, SRGAP3, NFIB, PDGFRB, UBP1, TSC1, CYP2C8, CBL, TP63, SPOP, ZCCHC8, PDE4DIP, IL7R, IL6, RAC1, SOX2, TGFBR2, TENT5C, FST, EXT1, HOXC13, COA1, TCF7, ERCC4, RB1, TNN, CD209, ERBB3, MED12, TBXT, TBP, RD3, CER1, BCL2L12, CHCHD7, ATP1A1, CDK12, FAS, TK1, MAP2K4, RHO, TFEB, TBL1XR1, MAFB, AFF4, PRRX1, NFATC2, MED1, EGFR, EP300, MUC4, PDE4D, MEN1, HOOK3, ECT2L, SH3GL1, NOTCH1, FLNA, EWSR1, THRA, UBR5, SGK1, NOTCH2, A1CF, KDSR, CCNC, RNF2, BMP5, AMER1, PDGFRA, CEP89, MDM2, GMPS, DCAF12, SND1, SDHAF2, CR1, C7, ZBTB16, MB, CHD2, ARID1A, CHIC2, GRIN2A, BCL2, SHTN1, DAXX, GATA3, CRTC1, TLX3, ISX, PPP2R1A, TNF, MTOR, MDM4, CTNND2, BCL3, HR, PBX1, BRIP1, LARP4, CA4, CDX2, ARID2, CD274, MAP2, PABPC1, PCBP1, PER1, FNBP1, NBEA, USP8, RIN2, AFF1, ZNF384, LMO2, FAM131B, HNRNPA2B1, FGFR2, PIK3R1, ELN, FLI1, CREB3, ACKR3, PREX2, WDCP, AXIN2, NF2, EIF3E, GPHN, MGA, ERCC5, MLF1, PARG, FAT3, EZR, SMAD2, NPM1, CCND3, C3, P2RY8, ZNF2, CIITA, DCT, IST1, NUTM2A, MLLT11, SIRPA, CRTC3, POLQ, PCM1, CTCF, NFKBIE, DGCR8, TFE3, NCOR2, SDHB, APC, MT2A, DNAJB1, BCORL1, GNAS, SMAD3, EIF4A2, SLC34A2, SRC, KEAP1, PTPRB, ASPSCR1, JAK3, ID1, RUNX1, PALB2, FUBP1, KMT2C, LMO1, AKT1, PAX8, TNFRSF17, PIK3CB, PML, KDM5A, RAP1GDS1, ERG, HNF1A, BCL10, YOD1, NTRK3, DDIT3, CHST11, IL2, F3, PPM1D, FGFR4, EPAS1, KRAS, LEF1, KLF6, HSP90AB1, ASXL1, XPA, TRAF7, MYB, NKX2-1, IL21R, ELK4, AFF3, ESR1, DDX10, TBL1X, MYCL, SET, OTC, FLT4, FLCN, FOXA1, HEY1, CREBBP, FGFR3, EXT2, PDCD1LG2, KLK2, CCR4, RECQL4, TRIM2, LMNA, OXR1, HLA-A, CALR, TPM4, RMI2, COL2A1, PTEN, MLLT10, CDC6, PRF1, ZMYM3, CCR7, FOXO3, HMGA2, PTCH1, CLIP1, ARNT, TPR, APOBEC3B, TNFAIP3, GPC3, CCNB1, BMPR1A, AMT, RNF4, KIT, AIP, NUTM1, KLF4, SMAD4, AKT2, RABEP1, APOB, HOXA13, ATF1, FANCA, HOXC11, MECOM, FAH, EGF, SEPTIN9, RNF43, EBP, TET1, HOXA1, AKAP9, TAT, GOPC, MAPK1, CDKN1B, CCNB1IP1, TLX1, PHF6, CNTRL, ARHGEF12, IKBKB, ETV1, VHL, CYLD, CCND1, DDX3X, HOXD13, BCL9L, TERT, BUB1B, ZNRF3, MUC16, ZNF331, MYCN, PRPF4, C5, KMT2A, IRS4, RSPO2, HIC2, ETV6, LIFR, LCP1, RLF, FOXP1, TCF3, IL7, TFRC, TPM3, RSF1, PRDM16, PSD, RAN, RBM15, MLLT3, TCEA1, FHIT, MLH1, GNAQ, PPARG, RALGDS, HLF, EIF1, NR4A3, ANK1, FANCF, HMGN2, EED, PIM1, CHD7, CREB3L1, IRF4, OLIG2, CDH11, CTNNA2, FCRL4, TRIM24, POU2AF1, PLAG1, TOP1, CTNND1, EN1, CCDC6, FAM47C, BCL2L1, PPP6C, CBFB, STAG2, PDC, HERPUD1, FOXO1, TAL1, TCP1, FANCC, RANBP2, PHOX2B, AK2, SS18, ATRX, JAZF1, NUP214, H4C9, ERBB4, CHEK2, DCTN1, RCC2, CNTNAP2, H3-3B, PSIP1, SF3B1, RHOH, PAX7, CHST1, EPS15, LPP, WWP2, FKBP9, EZH2, DDB2, FOXL2, SRSF3, SF1, FANCG, CDH10, IDH2, LSM14A, RDM1, WIF1, BCR, MAF, MYC, ELF4, ZNF3, ABL2, KNSTRN, PLCG1, SDHA, SFPQ, EPHA7, BAP1, CNBP, MSN, YWHAE, LARP4B, MB21D2, KDM6A, MYH9, PDCD1, PRDM2, PICALM, ELL, TRIM3, DRG1, ATM, RAF1, CD28, CARD11, RET, MAP3K13, COL1A1, FAM135B, CD7, IKZF1, ETV5, NSD3, PTPRT, MN1, ACVR1, DEK, NF1, DDX5, IK, CREB1, WWTR1, FAT1, GC, TNFRSF14, MAL, QKI, GLI1, LRIG3, CACNA1D, SP8, SMARCE1, MMUT, KDM5C, BRAF, DCD, SUZ12, KMT2D, STAT3
Column: 41525_2021_229_MOESM2_ESM.xlsx-Supplementary_Data_1n-Unnamed_12
Caption: Table **1**  Supplementary Data 1

Paper: PMC8361094 (part 14 of 21)
